Paper: PMC8927045
Source: Rummagene, which extracts columns of genes from supplementary tables. Genes are given as human symbols even where the study used another organism, and not in the table's order.

Column: Table1.DOCX-0-Gene
Caption: Click here for additional data file
Genes (10): SOX9 CTNNB1 DMRT1 FGFR2 WNT4 SRY ACTB MAP3K1 FOXL2 FGF9
